Paper: PMC12329738
Source: Rummagene, which extracts columns of genes from supplementary tables. Genes are given as human symbols even where the study used another organism, and not in the table's order.

Column: ZhongNanDaXueXueBaoYiXueBan-50-4-602.nxml-表1-Gene_name
Genes (11): TFRC CCR2 GAPDH CD163 SLC40A1 HAMP IL10 SLC11A2 CX3CR1 MSR1 CD86
